Paper: PMC12449480
Source: Rummagene, which extracts columns of genes from supplementary tables. Genes are given as human symbols even where the study used another organism, and not in the table's order.

Column: 41416_2025_3141_MOESM2_ESM.xlsx-Supplemental_Table_4-Unnamed_2
Genes (1486): AAK1, AARD, ABCA10, ABHD12, ABHD15, ABHD8, ABITRAM, ABO, ABT1, ACACA, ACOT12, ACOXL, ACP3, ACSBG1, ACSS2, ACTL7A, ACTMAP, ADAM28, ADAM29, ADAM32, ADAMTS7, ADAMTSL4, ADAP1, ADAP2, ADCY3, ADGRG7, ADORA3, ADRA2C, ADRB3, ADRM1, AFAP1L2, AFF4, AGAP4, AGAP9, AGBL3, AGK, AGT, AHCY, AHRR, AJUBA, AK9, AKAP1, AKAP7, AKAP9, AKR1C8, ALDH18A1, ALDH2, ALG10B, ALOX12, ALPK3, ALS2, ALX1, AMACR, AMFR, AMT, ANAPC7, ANG, ANGEL2, ANKIB1, ANKRA2, ANKRD13B, ANKRD13C, ANKRD24, ANKRD34A, ANKRD35, ANKRD53, ANKRD55, ANO1, ANO7, ANO9, ANTXRL, ANXA5, ANXA8, AOX1, AP1G2, AP1M2, AP3M2, AP5B1, APBA3, APH1A, APOBEC3B, APPBP2, ARFGAP3, ARG1, ARHGAP12, ARHGAP5, ARHGEF2, ARHGEF38, ARID3B, ARL17A, ARL2, ARL6IP5, ARL9, ARPC2, ARPC5L, ARRB1, ARSA, AS3MT, ASB13, ASF1B, ASGR2, ASH1L, ASPN, ASRGL1, ATAD5, ATG10, ATG3, ATP1A3, ATP1B3, ATP23, ATP2A2, ATP2B4, ATP5MC1, ATP5PB, ATP6V1A, ATP6V1C1, ATP7B, ATP9B, ATPAF2, ATRIP, B3GALT6, B3GNT8, BAIAP2L1, BANF1, BBOF1, BBS1, BCDIN3D, BCO1, BCS1L, BHLHE40, BICD2, BIK, BIRC3, BLK, BLOC1S3, BMF, BMP2, BMP5, BMS1, BNIPL, BOK, BOLA1, BORCS5, BPHL, BRD3, BRI3, BROX, BRSK2, BTBD10, BTF3, BTN2A1, BTN2A2, BTN3A1, BTN3A2, BTN3A3, C10orf95, C14orf39, C16orf86, C19orf33, C1GALT1C1L, C1QTNF12, C1QTNF3, C20orf204, C22orf31, C3orf18, C3orf70, C5, C5orf47, C6orf141, C6orf163, C8B, C9orf78, CAB39L, CABP4, CABP7, CACNA1B, CACNA1I, CACNA2D2, CACNB1, CAD, CALHM1, CALHM2, CALHM6, CAMKV, CAP1, CAPG, CAPN1, CAPN12, CARMIL3, CARNS1, CASP10, CASP3, CATSPERT, CBX6, CBX8, CCDC124, CCDC30, CCDC71, CCDC77, CCDC87, CCDC88C, CCL19, CCL28, CCND1, CCNL1, CCNL2, CCNP, CCR3, CCR9, CCSER1, CCT8, CD160, CD164, CD300LD, CD47, CD79A, CDAN1, CDC27, CDC42EP2, CDC50A, CDCA5, CDH3, CDHR4, CDHR5, CDK15, CDK2, CDK3, CDK6, CDKN2C, CDPF1, CEACAM19, CEACAM5, CELA1, CELSR3, CENPO, CENPQ, CENPS-CORT, CENPT, CEP128, CEP43, CEP57L1, CEP72, CEPT1, CER1, CERS5, CFAP43, CFAP58, CFAP68, CFAP90, CFAP96, CH25H, CHCHD2, CHID1, CHP2, CHRNA2, CHRNA5, CHRNB1, CHRNB2, CHRNB4, CHST12, CHST4, CHST9, CHUK, CIAO2A, CIART, CISD3, CIST1, CKM, CKMT1A, CKMT1B, CKS1B, CLCF1, CLCNKA, CLDN4, CLMP, CLPTM1L, CLSTN1, CLSTN2, CMKLR1, CMTM5, CNBP, CNGA1, CNMD, CNOT9, CNPY2, CNPY4, CNST, CNTF, CNTN1, CNTRL, COA8, COCH, COG8, COL12A1, COL17A1, COL3A1, COL4A1, COL6A2, COLEC11, COPS4, COPZ2, COQ5, COQ8B, CORO6, COX5A, COX6A1, COX6B1, CPLANE2, CPLX3, CPNE2, CPNE6, CPS1, CPSF4, CPSF7, CPT1B, CPT1C, CR1L, CREB3L4, CRHR1, CRLF1, CRLF3, CSF2RB, CSGALNACT2, CSK, CST7, CTDNEP1, CTRL, CTSD, CUEDC1, CWC22, CWF19L1, CYB561D2, CYB5R3, CYFIP1, CYP19A1, CYP1A1, CYP24A1, CYP2C9, CYP3A7, CYP4A11, CYP4F8, CYP51A1, CYREN, CYSLTR2, D2HGDH, DACT2, DAD1, DALRD3, DAP3, DAPK3, DARS1, DAZAP2, DBF4B, DCAF15, DCBLD1, DCDC2C, DCHS2, DCLK2, DCSTAMP, DCTN2, DDB1, DDX10, DDX17, DDX20, DDX50, DEAF1, DEFA3, DENND4B, DGCR6, DHRS2, DHRS4, DHRS4L2, DIDO1, DLAT, DLEU7, DMAP1, DMC1, DNAAF3, DNAAF8, DNAAF9, DNAH12, DNAH2, DNAJC1, DNAJC12, DOCK3, DPCD, DPEP2, DPF2, DPH2, DPM3, DPP3, DR1, DRD2, DRG2, DUOX1, DUSP10, DYNC2LI1, DYNLT4, E2F1, E2F4, E2F7, EBF4, ECT2L, EDC3, EEF1AKMT2, EEF1AKMT3, EFCAB5, EFHD1, EFNA4, EGFLAM, EGR1, EHHADH, EIF3B, EIF3C, EIF5AL1, ELL3, ELMOD3, ELP5, EML6, ENC1, ENPP4, ENPP7, EP300, EPCIP, EPHA2, EPHB3, EPM2AIP1, ERCC1, EREG, ERGIC2, ERGIC3, ERI1, ERICH6B, ERRFI1, ESRRB, ESYT3, ETV3L, EVI2A, EVI2B, EXOC2, EXOSC5, EXT2, EYA1, F5, FAAH, FABP2, FADS2, FAF1, FAM114A1, FAM117B, FAM184A, FAM43B, FAR2, FAU, FAXC, FBH1, FBXL6, FBXL8, FBXO16, FBXO2, FBXO31, FBXO32, FBXO42, FBXW2, FCGBP, FCGR2C, FCHO2, FCRLB, FDPS, FFAR4, FGF1, FGF11, FGFRL1, FHL3, FHOD1, FILIP1L, FKBP8, FLCN, FLII, FLRT2, FLVCR1, FMN1, FMNL3, FNDC1, FOLR3, FOSB, FOXA1, FOXD2, FOXN3, FOXO3, FOXQ1, FRRS1L, FSD1, FTH1, FXYD6-FXYD2, FZD7, FZR1, G6PC3, GABARAP, GAL3ST4, GALK2, GALNT4, GANAB, GAP43, GAS2L2, GATA2, GATAD2A, GATD1, GBF1, GBP2, GBP5, GBP6, GCDH, GDF5, GEMIN7, GET3, GET4, GFAP, GFM2, GGCX, GIT2, GLDC, GLDN, GLP1R, GLRA3, GLUL, GMPPB, GNAI2, GNAO1, GNB5, GNG3, GNG4, GNPDA2, GOLGA6D, GOLGA6L2, GOLGA8J, GOLGA8N, GOLGA8O, GOLGA8S, GOLPH3L, GOLT1A, GON4L, GOPC, GPATCH4, GPR150, GPR161, GPR17, GPR179, GPR42, GPR65, GPS2, GRAMD2A, GRAPL, GREM1, GRHL2, GRHPR, GRID2, GRINA, GRK2, GSDMA, GSN, GSTM2, GSTM4, GSTM5, GSTO2, GTF2I, GTF2IRD1, GTSF1, GUF1, GULP1, H1-4, H1-6, H1-7, H2AC6, H2AC7, H2AC8, H2AX, H2AZ1, H2BC10, H2BC3, H2BC4, H2BC5, H2BC6, H2BC9, H3C1, H3C14, H3C3, H3C6, H3C8, H4C1, H4C4, H4C5, H4C8, HABP2, HAS1, HAUS1, HAUS8, HAX1, HCK, HDC, HDDC3, HDGF, HDGFL1, HEMK1, HEMK2, HERC1, HES7, HEXIM2, HFE, HGSNAT, HIGD1B, HJV, HLF, HMGCLL1, HMGCS2, HNRNPF, HOOK3, HOXB2, HOXB5, HOXB7, HP, HPDL, HSD11B2, HSD17B3, HSD17B7, HSPA5, HSPB3, HSPD1, HTATIP2, HTR1F, HTR2A, HTRA1, HYAL1, HYPK, IFITM1, IFITM10, IFRD2, IFT172, IGBP1C, IGF1R, IGF2BP1, IGF2R, IGFBP5, IGFN1, IL12RB1, IL27RA, IL2RB, IMPG1, INHBC, INPP5F, INTS5, INVS, IP6K1, IP6K2, IQCH, IQUB, IREB2, IRGQ, IRX3, IRX4, ISLR2, ITGA10, ITGB5, ITM2C, ITPK1, ITPR2, JAM3, JAZF1, JPH1, KANSL1, KCNAB1, KCNJ12, KCNK5, KCNMB1, KCNN4, KCNS3, KCNU1, KCTD10, KDM6B, KDM7A, KEL, KHDC4, KIAA0753, KIAA0930, KIF25, KIFBP, KLC2, KLC4, KLHDC4, KLHDC7A, KLHDC8B, KLHL27, KLHL41, KLHL6, KLRC4, KMT2E, KNSTRN, KRABD2, KRIT1, KRT16, KRT17, KRT6A, KRT79, KRT8, KRT83, KRTAP2-4, KRTCAP2, KTI12, KYNU, L1TD1, LAMA3, LAMP5, LAMTOR2, LASP1NB, LBR, LCAT, LDB1, LDHC, LEKR1, LEPROTL1, LETMD1, LGALS1, LGI2, LGR5, LIAS, LIMA1, LIMD1, LIME1, LIN28A, LINC02210-CRHR1, LIPJ, LIPT1, LIX1L, LLGL1, LMAN1L, LMNA, LMO2, LMTK2, LORICRIN, LOXL1, LPAR2, LPAR3, LPGAT1, LRATD2, LRBA, LRP10, LRP3, LRPPRC, LRRC25, LRRC28, LRRC37A2, LRRC42, LRRC46, LRRCC1, LRRD1, LRRN2, LRRN4, LRRTM3, LSM1, LSM4, LSP1, LTAP1, LTK, LURAP1, LY75, LYPD3, LYPD5, LYRM4, LZIC, MACC1, MACROH2A1, MAFF, MAGEL2, MAGOH, MALRD1, MAN2C1, MAP1A, MAP1LC3A, MAP2, MAP2K1, MAP3K10, MAP3K11, MAP4K5, MAPK12, MAPK15, MAPK6, MAPKAPK3, MAPT, MARCHF11, MARCHF4, MARCOL, MARK4, MARVELD1, MARVELD2, MARVELD3, MAST3, MATN3, MATN4, MAZ, MBOAT4, MC2R, MCF2L, MCF2L2, MCFD2, MCMBP, MDP1, MED1, MED21, MED23, MED24, MEF2D, METTL27, METTL2B, MEX3A, MFSD1, MFSD2A, MFSD2B, MKRN3, MLC1, MLH1, MLXIPL, MMD, MMUT, MOSPD3, MPDZ, MPI, MPO, MPP4, MPRIP, MPZL2, MRAS, MRI1, MROH6, MRPL11, MRPL18, MRPL54, MRPS30, MS4A4A, MS4A6A, MSMB, MSRA, MSRB2, MSTN, MT1H, MTHFS, MTLN, MTMR11, MUC1, MUC5AC, MUL1, MVB12B, MYC, MYH7B, MYRF, MYT1, NAE1, NAPRT, NBL1, NBPF10, NBPF19, NBPF20, NBPF26, NCKIPSD, NCOA2, NCOA5, NCOA7, NDC1, NDN, NDUFA5, NDUFA6, NDUFAF3, NEDD4L, NEDD8-MDP1, NEMP1, NES, NEURL1, NEURL1B, NF1, NFATC2IP, NIM1K, NIN, NIPA1, NIPA2, NIPAL1, NIPSNAP3A, NKAIN2, NKAIN4, NKAPD1, NKD2, NKX3-1, NLRP6, NMUR1, NOL11, NOL12, NOM1, NOTCH2NLC, NOTCH2NLR, NPAT, NPIPA3, NPIPB11, NPIPB13, NPIPB8, NPIPB9, NPRL2, NPTX1, NPY4R2, NRL, NSA2, NSD3, NSG1, NSRP1, NT5M, NTRK3, NTSR1, NUCKS1, NUDT1, NUDT13, NUDT17, NUTF2, OCIAD2, OCLN, ODAD2, OLFM1, OLFML2A, OMG, OPA1, OPA3, OR2A42, OR2A7, OR2AE1, OR4N4, OS9, OSBPL7, OSGEP, OVCA2, OVOL3, OXA1L, P2RY13, P4HTM, PACC1, PACRGL, PACSIN2, PAIP1, PAK1, PALS1, PANO1, PARD3, PARD6A, PARM1, PARP2, PAX5, PAX8, PBK, PBLD, PBX3, PCDHGA8, PCGF2, PCK2, PCMTD2, PCNT, PDCD11, PDE4C, PDHB, PDLIM5, PDZD8, PEMT, PEPD, PEX11B, PEX6, PGAP3, PHF19, PHF20L1, PHLDB3, PHLPP2, PIGK, PIH1D2, PIK3CD, PIK3R2, PILRA, PIM3, PINLYP, PINX1, PIP5K1C, PITHD1, PKD2L1, PKLR, PKP3, PLA2G15, PLAAT1, PLCD3, PLCD4, PLCG2, PLD3, PLEK, PLEKHA1, PLEKHG7, PLEKHH2, PLEKHO1, PLIN5, PLVAP, PLXDC1, PM20D1, PMF1, PML, PMVK, PNLDC1, PNMT, PNO1, PNP, POLB, POLR3C, POLR3GL, POPDC1, POU1F1, POU2AF1, POU2AF2, POU5F1B, POU5F2, POU6F1, PPFIA1, PPFIA2, PPIH, PPIL3, PPIP5K1, PPM1M, PPM1N, PPP1R13L, PPP1R1B, PPP1R3C, PPP2R5A, PRDM4, PRDM5, PRDM6, PRDM7, PRDX1, PREPL, PRKAG3, PRL, PRMT2, PRPSAP1, PRR15L, PRSS50, PRX, PSCA, PSKH1, PSMA4, PSMB7, PSMC6, PSMD3, PTCH1, PTGR1, PTMS, PTPN20, PTPN3, PTPRN2, PTS, PVRIG, PWP1, PXDC1, PXK, PYGB, PYGO2, QRICH1, RAB11FIP4, RAB25, RAB33B, RAB3IL1, RAB43, RAB6C, RAB8B, RABAC1, RAC2, RAD51B, RAD51C, RAET1G, RAI1, RALY, RAMACL, RANBP6, RASSF6, RBL2, RBM14, RBM14-RBM4, RBM15, RBM17, RBM24, RBM33, RBM5, RBM6, RBM8A, RBMS2, RBMXL1, RBP3, RBP7, RCN2, RCN3, RCSD1, RCVRN, RDH12, REELD1, REM2, RETSAT, REX1BD, RFC1, RFX1, RGPD4, RGS17, RGS8, RHBDD3, RHBDL3, RHOC, RIC8A, RIMKLA, RIPOR1, RIT1, RLBP1, RMDN1, RNASE4, RNASE6, RNF11, RNF115, RNF135, RNF149, RNF207, RNF7, RNFT1, ROBO4, ROMO1, ROS1, RP9, RPAP1, RPL17-C18orf32, RPL18A, RPL27, RPL35, RPL6, RPN1, RPP25, RPS13, RPS19, RPS23, RSPO2, RUFY2, RUMY4, RUSC1, RXFP4, RXRA, RYR3, S100B, SACK1B, SAMD11, SAMD5, SAP30L, SARM1, SART1, SATB1, SATB2, SAXO1, SCAMP1, SCAMP2, SCD5, SCNN1B, SCP2, SCRN2, SDHD, SELPLG, SEMA3F, SEMA4A, SEMA7A, SENP6, SERF2, SETD9, SF3A3, SFTPA2, SFTPB, SFTPD, SGO2, SH2B2, SH2D2A, SH3BP1, SH3TC2, SHCBP1L, SIGMAR1, SIK2, SKA2, SKAP1, SLA, SLAIN2, SLC11A1, SLC12A3, SLC12A4, SLC12A9, SLC16A11, SLC17A4, SLC1A7, SLC22A3, SLC22A5, SLC24A3, SLC24A4, SLC25A20, SLC25A21, SLC25A26, SLC25A36, SLC27A3, SLC30A8, SLC35A1, SLC35E1, SLC35F1, SLC38A3, SLC39A4, SLC46A2, SLC4A7, SLC6A1, SLC6A19, SLC6A3, SLC6A4, SLC7A5, SLC7A6, SLC8A3, SLC9A3, SLC9A5, SLFN5, SLMAP, SLX1B, SMAP2, SMC2, SMCO2, SMDT1, SMG5, SMIM19, SMIM32, SMIM38, SMIM5, SMOC2, SMPD2, SMURF1, SOCS4, SORCS2, SPAG4, SPARCL1, SPDYE12, SPDYE2B, SPDYE8, SPEM2, SPEM3, SPON2, SPP1, SPPL2A, SPTLC1, SRCIN1, SRGAP2B, SRP54, SRR, SRRM2, SSH1, SSH2, SSR2, ST13, ST8SIA3, STAC2, STAP2, STAT2, STEAP1, STK16, STRC, SUCLG2, SULT1C4, SUMF1, SV2A, SWI5, SYNRG, SYS1, SYT15, SYT15B, SYT5, SZRD1, TAC4, TACC2, TAF13, TAF6, TAFA3, TAOK1, TARDBP, TAS2R4, TATDN3, TBC1D1, TBC1D23, TBC1D26, TBC1D3L, TBX18, TBX3, TCAF1, TCHP, TECPR1, TEFM, TEK, TEKT5, TERT, TESK2, TFG, TFPI, TGOLN2, THBS3, THSD7B, THTPA, TIMM8B, TIPARP, TIPE3, TKFC, TLCD2, TLR5, TM6SF2, TM7SF2, TMBIM1, TMC4, TMCC2, TMED8, TMEM115, TMEM130, TMEM200A, TMEM244, TMEM263, TMEM267, TMEM41B, TMEM45A, TMEM52, TMEM59L, TMEM69, TMEM74B, TMOD3, TNFSF18, TNIP2, TNS1, TNS2, TOB2, TOGARAM2, TOM1L1, TOM1L2, TONSL, TOP3A, TOR1AIP2, TOR1B, TP53I13, TPMT, TPPP, TPX2, TRABD, TRAPPC14, TRAPPC6A, TREML1, TRIB2, TRIM35, TRIM44, TRIM50, TRIM56, TRIM59, TRIM8, TRIP6, TRPV4, TSC22D4, TSNAXIP1, TSPAN1, TSPAN13, TSPOAP1, TSSC4, TSSK6, TST, TTBK2, TTC16, TTK, TTLL6, TUBGCP5, TUSC2, TXK, TXLNB, TXNIP, TXNL4B, TYMP, TYRP1, UBA7, UBE2Z, UBE3B, UBQLN4, UBR5, UCN2, UFSP1, UGDH, UGP2, ULK2, ULK3, UNG, UPF1, UPK1A, UQCC5, UQCRHL, USF3, USP39, USP4, USP50, USP8, UTP4, VAC14, VASP, VCAM1, VCL, VEPH1, VEZF1, VGLL2, VPS26A, VPS28, VPS29, VPS37D, VPS45, VPS54, WARS2, WBP1L, WDR35, WDR6, WDR75, WFDC3, WHRN, WNK4, WNT6, WTAP, XCL2, XKR9, XRCC3, XRCC6, YBEY, YIF1A, YJU2, YTHDF1, ZAR1, ZBED5, ZBED6, ZC3H11A, ZCCHC9, ZDHHC1, ZDHHC11, ZDHHC11B, ZFP36L1, ZFP90, ZMYND12, ZNF101, ZNF112, ZNF132, ZNF142, ZNF155, ZNF180, ZNF20, ZNF200, ZNF226, ZNF229, ZNF239, ZNF251, ZNF283, ZNF284, ZNF285, ZNF33A, ZNF341, ZNF385B, ZNF404, ZNF428, ZNF429, ZNF438, ZNF462, ZNF488, ZNF493, ZNF500, ZNF507, ZNF517, ZNF530, ZNF547, ZNF556, ZNF576, ZNF577, ZNF609, ZNF652, ZNF697, ZNF875, ZNHIT2, ZSCAN1, ZSCAN29, ZSWIM3, ZYG11A, ZZZ3
